Paper: PMC9345400
Source: Rummagene, which extracts columns of genes from supplementary tables. Genes are given as human symbols even where the study used another organism, and not in the table's order.

Column: CTM2-12-e1003-s001.docx-1-Name
Caption: was purchased from FD NeuroTechnologies (USA). Antibodies and its application were listed in Table **S1**  Supp information  Click here for additional data file
Genes (11): ACTB, DLG2, DLG3, DLG4, GRIA1, GRIA2, GRIN2A, GRIN2B, KEAP1, NFE2L2, SYN1
